Paper: PMC2564899
Gene lists read by software from the paper's tables and supplementary files (Rummagene). Names were converted to human gene symbols, whatever the organism studied; row order is not kept.

Column: 1475-2867-8-13.nxml--GENE
Caption: then amplified with two sets of primers (methylated and unmethylated) for the following genes RASSF**1**  DNA sequences of all primers used in methylation sensitive PCRRASSF1ASurvivinDAPK1APCRAR-βhLMH1RB1BRCATIMP3VHLp16PTENCDH1CASP8hTERTcRASSF1c
Genes (9): APC CASP8 CDH1 DAPK1 PTEN RASSF1 RB1 TIMP3 VHL
